Gene lists read by software from the paper's tables and supplementary files (Rummagene). Names were converted to human gene symbols, whatever the organism studied; row order is not kept.

Genes (71): ACTA1 ADGRD1 ADH4 ADH6 AKNA AKR1B10 ANGPTL3 ANGPTL8 APOA1 BMP6 C4BPA C4BPB CA9 CAPRIN2 CCL20 CGA CHODL COL12A1 COL1A2 CPB2 CXCL1 CXCL10 CXCL2 CXCL3 CXCR2 DEFB1 DLG1 DLK1 EGFR ENPP2 EVA1A FBN1 FBXL17 FGB FOXC1 FRAS1 GK GPX2 HABP2 HAL HLF HNRNPU ITIH2 KNG1 KRT23 LHFPL2 LTB LYZ MAN1A1 MBNL3 MCC MCTP1 MYL9 NEXN NR1H4 NT5E PAH PAX6 SCG5 SLC4A4 SLC6A14 SNTB1 SPP1 SULT2A1 TAGLN TMEM158 TUBA1A VAV3 VNN2 VSNL1 WIF1
Column: 12935_2022_2519_MOESM1_ESM.docx-2-Gene
Caption: in metastatic CRC tissues than in primary CRC tissues and adjacent nontumor tissues (Fig. **1**)  Additional file 1. Additional Material and Methods, Figures and tables

Paper: PMC8858502
